Paper: PMC3902908
Source: Rummagene, which extracts columns of genes from supplementary tables. Genes are given as human symbols even where the study used another organism, and not in the table's order.

Column: supp_gkt904_nar-01656-f-2013-File011.xlsx-Suppl_Table_S1-Supplementary_table_S1_Oligodeoxynucleotides_used_to_synthesize_PG4_candidates
Caption: Supplementary Data
Genes (25): AASDHPPT ACVR1C BARHL1 CREM DNMT3B DOC2B EBAG9 ERCC2 ESR2 FXR1 FZD2 GNAI2 LRP5 MAP3K11 MAPK3 MYCL NCAM2 PPP1CA PTPRJ SMAD2 SMAD7 SYNCRIP TCF7L1 TNFSF12 TTYH1

Column: supp_gkt904_nar-01656-f-2013-File011.xlsx-Suppl_Table_S2-Supplementary_table_S2_RNA_sequences_of_the_PG4_probed_in_vitro_by_in-line_probing
Caption: Supplementary Data
Genes (14): PSMD1 RPS13 RPS15 RPS16 RPS17 RPS18 RPS19 RPS20 RPS21 RPS23 RPS24 RPS25 RPS26 RPS5

Column: supp_gkt904_nar-01656-f-2013-File011.xlsx-Suppl_Table_S2-Unnamed_1
Caption: Supplementary Data
Genes (24): AASDHPPT ACVR1C BARHL1 CREM DNMT3B DOC2B EBAG9 ERCC2 ESR2 FXR1 FZD2 GNAI2 LRP5 MAP3K11 MAPK3 MYCL NCAM2 PPP1CA PTPRJ SMAD2 SMAD7 SYNCRIP TCF7L1 TTYH1
